Paper: PMC7551404
Gene lists read by software from the paper's tables and supplementary files (Rummagene). Names were converted to human gene symbols, whatever the organism studied; row order is not kept.

Column: NIHMS1631893-supplement-4.xlsx-Sheet1-Unnamed_0
Caption: as ~60% of the top heme-regulated genes were enriched in G4 sequences (Figure 4E; **Table S3**)  Table S3. Analysis of G4 Structures of the Top Heme-Regulated Genes, Related to Figure 4
Genes (68): ALAS1, AMIGO2, ATXN1, CCN2, CCNA1, CCNA2, CCNE1, CCNE2, CCNF, CDC25A, CDK1, CDK6, CDKN1A, CDKN2B, CDKN2C, CHD7, CYP1B1, DUSP1, E2F2, E2F5, E2F7, E2F8, FOSB, GCLM, GTPBP2, HDAC5, HDAC6, HDAC9, HJURP, HMOX1, KIAA1217, KRT16, MMP11, MMP24, MMP28, MMP3, MMP9, MSH6, MYC, NAV2, NCOA7, NFATC4, NFKB2, NR4A1, NR4A3, PPARGC1B, PPP1R10, PPP2R3A, PPP2R3B, PPP2R5B, RASD1, RDH10, SGMS1, SH3RF3, SIN3A, SKP2, SLFN5, TANC2, TGFB3, TP63, TRIB3, TUFT1, ULK1, WEE1, WNT10A, WNT4, WNT5A, ZNF469

Column: NIHMS1631893-supplement-4.xlsx-Sheet1-Nearest_Ensembl; NIHMS1631893-supplement-4.xlsx-Sheet1-Gene_Name
Caption: as ~60% of the top heme-regulated genes were enriched in G4 sequences (Figure 4E; **Table S3**)  Table S3. Analysis of G4 Structures of the Top Heme-Regulated Genes, Related to Figure 4
Genes (42): ATXN1, CCNE1, CCNE2, CCNF, CDC25A, CDK1, CDKN1A, CDKN2B, CHD7, CYP1B1, DUSP1, E2F2, E2F7, E2F8, FOSB, GCLM, HDAC5, HDAC6, KIAA1217, KRT16, MMP28, MMP9, MSH6, MYC, NAV2, NFKB2, NR4A1, NR4A3, PPP1R10, PPP2R3A, PPP2R3B, PPP2R5B, RASD1, RDH10, SIN3A, SLFN5, TUFT1, ULK1, WEE1, WNT10A, WNT4, ZNF469
